Paper: PMC6369379
Gene lists read by software from the paper's tables and supplementary files (Rummagene). Names were converted to human gene symbols, whatever the organism studied; row order is not kept.

Column: jmd-18034.nxml--Diagnosis
Caption: SCA, providing clues for the differential diagnosis of SCA based on ocular motor phenotypes (**Table 2**)  Characteristic ocular motor abnormalities in ataxic disordersSCA1SCA2SCA3SCA6SCA7EA2FA
Genes (4): ATXN1 ATXN3 ATXN7 CACNA1A
